Paper: PMC8770986 (part 4 of 4)
Source: Rummagene, which extracts columns of genes from supplementary tables. Genes are given as human symbols even where the study used another organism, and not in the table's order.

Column: Table9.DOCX-0-GeneID
Caption: Click here for additional data file
Genes (12): AADACL3, CD177, DACH1, KLHL32, MAP3K1, NDUFA9, P2RY1, PDE4D, SMIM8, WLS, ZAP70, ZNF608

Column: Table9.DOCX-1-GeneID
Caption: Click here for additional data file
Genes (8): ATP2C2, CIP2A, ETS1, LDB2, PDE4D, PTGIS, ZAP70, ZBTB20

Column: Table9.DOCX-2-GeneID
Caption: Click here for additional data file
Genes (9): AKIRIN2, EGLN3, ESR1, HORMAD2, LPP, MAP4K4, PDE4D, PLEKHA7, ZNF230
